Paper: PMC7395038
Gene lists read by software from the paper's tables and supplementary files (Rummagene). Names were converted to human gene symbols, whatever the organism studied; row order is not kept.

Column: 204_2020_2788_MOESM2_ESM.docx-0-Encoding_gene
Caption: Supplementary file2 (DOCX 90 kb)
Genes (108): ABCC1, ABL1, ACHE, ALK, APP, ATM, ATR, ATRX, BAX, BCHE, BCL2, BCR, BDKRB1, BDNF, BIRC5, BRCA1, BRCA2, CACNA1B, CD40, CD86, CDH1, CDK2, CDK4, CDK6, CHRM1, CHRNA4, CHRNA7, CHRNB2, CYP19A1, CYP1B1, CYP2D6, CYSLTR1, DDIT3, DNMT1, DNMT3A, DRD2, E2F1, EGFR, EIF4E, ESR1, FGFR1, FGFR2, FLT3, GATA1, GDF15, GNRHR, GRIA1, GRIA2, GRIA3, GRIA4, GRIN1, GRIN2A, GRIN2B, GRIN2D, GRIN3A, H2AX, HTR3B, IDH1, IFNAR1, IFNG, IGF2, IL10, IL11, IL1B, IL2, IL2RA, IL6, KCNE1, KCNN2, KCNQ1, KEAP1, KMT2A, MAOA, MAOB, MPO, MYC, NOTCH1, NR4A1, NRG1, PDE4B, PDE4D, PIK3CA, PIK3CG, POLA1, POLB, POLD1, PRL, PTEN, PTH, RARA, RRM2B, S1PR1, SLC18A1, SRD5A1, SRD5A2, STS, TBP, TET2, TGFB1, TGM2, TNF, TOP1, TOP2A, TP53, TP73, TYMS, VDR, XIAP
